Paper: PMC10590117
Source: Rummagene, which extracts columns of genes from supplementary tables. Genes are given as human symbols even where the study used another organism, and not in the table's order.

Column: ijn-18-5831.nxml--Formula_Code
Caption: in situ gels ranges from 4.4 to 5.3, making them acceptable for nasal administration48 (**Table 3**)  Composition and Evaluation of Different Pluronic®-Based Intranasal in-situ Gelling Formulations (Means ± SD, n = 3)Cp 934F1F2F3F4F5F6F7
Genes (5): ATP5PF, F3, F5, F2, F7
